Paper: PMC11613564
Source: Rummagene, which extracts columns of genes from supplementary tables. Genes are given as human symbols even where the study used another organism, and not in the table's order.

Column: main.nxml-Table_2-Unnamed_0
Genes (11): ATM ACD CHEK2 ERCC1 GBA1 RECQL4 COL7A1 TP53 MUTYH ERCC5 DOCK8

Column: mmc1.pdf-0-ABCB11
Genes (23): APC ADA BCOR CDK4 BMPR1A AXIN2 CBL CDKN2A CDC73 CDH1 BUB1B BRIP1 BAP1 ALK CDKN1B CDKN1C CDK13 ATM BRCA2 ACD BRAF BRCA1 BLM

Column: mmc1.pdf-0-CEBPA
Genes (24): DKC1 EPCAM ERCC8 ERCC1 DIS3L2 COL7A1 CTNNB1 CHEK2 ERCC2 EXT1 CEP89 EXT2 ELANE ERCC3 ERCC4 EGFR CEP72 DICER1 ERCC5 DDB2 ERCC6 DOCK8 CEP63 CYLD

Column: mmc1.pdf-0-FAH
Genes (24): HAUS4 FANCG MAP2K1 MAP2K2 HRAS FGFR4 LZTR1 GJB2 KRAS FLCN HAUS5 FBXW7 ITK FH GBA1 GATA2 HMBS FANCA MAX HGF KIT GPC3 FANCC HFE

Column: mmc1.pdf-0-MEN1
Genes (24): PIK3CA NRAS MLH1 PTCH1 MET PAX5 POT1 PRSS1 PCM1 NF1 PDGFRA MTAP PALB2 POLH POLD1 PHOX2B MUTYH PRKAR1A NF2 MSH6 MSH2 PMS2 NBN POLE

Column: mmc1.pdf-0-PTEN
Genes (23): RAD51C SDHD RAP1B SDHA RB1 PTPN11 RHBDF2 SERPINA1 SDHC SMAD4 RAP1A SH2D1A SHOC2 RET SBDS RIT1 RECQL4 SDHB RAF1 RUNX1 SDHAF2 RAD51D SLC25A13

Column: mmc1.pdf-0-SMARCA4
Genes (23): TP53 TRIM37 SMARCAL1 UROD SUFU TERF2IP TMEM127 TGFBR1 TSC1 TSC2 TIMELESS STAG3 STAT3 TERT STK11 TERF2 TERF1 SMARCE1 SRY SOS1 SSNA1 TINF2 SMARCB1

Column: mmc1.pdf-0-VHL
Genes (5): XPC WRN WAS WT1 XPA
